Paper: PMC12520071
Source: Rummagene, which extracts columns of genes from supplementary tables. Genes are given as human symbols even where the study used another organism, and not in the table's order.

Column: KCBT_A_2567797_SM8983.docx-2-RBP_protein
Genes (6): EIF2S2, DAZAP1, YBX3, RPL36A, RBM17, RBMXL1
